Paper: PMC12670472 (part 1 of 3)
Gene lists read by software from the paper's tables and supplementary files (Rummagene). Names were converted to human gene symbols, whatever the organism studied; row order is not kept.

Column: ANDR-14-210.nxml-TABLE_3-Gene_ID
Genes (19): GSTA1, NR2F1, CLDN5, APOA1, LUM, MARCKSL1, CLU, CYP17A1, ADH1B, CLDN11, COL3A1, C4B, PTGDS, TAAR9, DHRS3, DHCR24, MZT2B, C7, CCN1

Column: ANDR-14-210-s014.xlsx-Sheet1-DEGs_NonSem2_tumour_near_GCNIS_vs_GCNIS
Genes (234): DHRS1, RSPO3, ENG, LAMP2, CYP11A1, DNAH9, STMN1, CPZ, TSPYL2, PTGDS, GPLD1, FAM25A, GLUL, CLDN11, GPC1, HMCN1, ADH1B, DLGAP4, PKMYT1, G6PD, DHRS3, BEX3, APOE, UBB, DUSP6, PABPN1, FXYD1, RFX4, H1-5, PPDPF, TLE5, PKN3, CYP17A1, COL12A1, JCHAIN, EZR, GSTA3, SIN3B, CSRP1, PTN, PRDX6, ZFAND5, REEP6, C4B, CTSV, FHL1, FBXO21, TMBIM6, HSP90AB1, IFI27, GALNT2, CITED1, NR2F1, GATM, GAS1, ERG28, MSMO1, ZNF723, JAM2, APOA1, CHRDL1, AHDC1, ERG, EPN1, TAGLN, NBL1, CCL14, SLIT3, ISYNA1, HNRNPA2B1, COX8A, ESPN, RHOBTB2, BSG, TAAR9, DCN, LMCD1, WIPF3, NAGPA, LCNL1, FBLN1, FCMR, ERF, ZNF208, EGFL7, SOX9, SPANXA1, COL3A1, EPHX1, FDFT1, TMEM97, FAM236B, TUBA4B, SERPINA3, DCBLD2, DHCR7, C1QL2, UBR4, CALB2, RPL18, IDI1, NOTCH3, CFAP251, HMGN1, GSTA2, MEP1A, CLDN5, IGFBP5, MYLK, HCN4, IGFBP3, YWHAB, SLC7A5, SLC44A2, MFSD2A, CCDC80, COL1A1, PLCZ1, GSTA1, FTH1, ISG15, THBS1, MBNL3, MGST3, GRXCR1, MIF, MAN1A1, HSD17B3, PEMT, SMARCA1, HSP90AA1, ADGRG1, POLR2A, MZT2B, FZD1, INSL3, SVEP1, FAM241B, PRKAR1A, MARCKSL1, PRDM15, MTCH1, PKM, LHFPL6, LUM, IFNLR1, COL15A1, FAP, PTCH2, ID1, LDHA, PDCD4, RNASE1, TFPI, SEM1, GREB1, FUS, INHA, RPS19, FASN, PRND, SCD, PEG3, TIMP1, SLF2, OBSL1, KLRF1, OPN1SW, EPHA3, MGP, EIF5A, MT2A, EPPIN, EIF3C, SERPINA5, CYP51A1, ITM2B, DDX5, COPE, LAPTM4A, C7, RBP1, ROBO4, BANF1, LGI4, SORT1, CALM2, SRSF9, AKR1B1, DPEP1, PDE5A, CKB, EGR1, CNPY1, SEC31B, ELOB, FBLN5, DLK1, COL1A2, RPL37A, KIAA1210, INSIG1, CLU, SORBS2, RAD23B, FIBIN, ABLIM1, CLEC3B, CTNND1, COL5A2, GPR50, ADAM22, ENPP2, TUBB4B, SCARB1, SERPINF1, TUBB4A, NSG1, DEFB119, TTYH3, DHCR24, ALDOA, GEM, HMGCS1, YBX3, CST3, PRPS2, RBBP7, COL14A1, FATE1, IFI6, ECRG4, CCN1, RASD1

Column: ANDR-14-210-s016.xlsx-Sheet1-DEGs_NonSem3_Immune_cell_infiltrates_vs_GCNIS_ROIs
Genes (1064): SULF2, DOCK2, ZNF516, ZIC3, TMEM156, MBD4, HES4, C22orf15, TUBB4A, SELL, ENG, SDCBP, ADGRG5, STK4, TLR9, LAMB1, TCEANC2, SYNRG, SLC27A4, RAB8B, SSX4B, TYRO3, APOD, FGD3, PRPS2, TRIM28, NSG1, NXF3, PTPRCAP, MGST3, PARP15, SMAP2, OR5L1, SLAMF6, PRKACA, NXF2, CRTAC1, FCGR2B, RASD1, TBC1D3C, CFB, NCOR2, ELK4, ENTPD8, ANAPC16, SNX22, FCRL5, GNG12, GALNT18, DUSP2, MRPL51, ZRANB2, WASL, NPTX2, SPATA17, ARHGAP9, SCD, TFAP2C, OR8B2, ANKRD20A1, FMNL1, KCNE1, CYTIP, FAM234A, LSP1, NCKAP1L, GLUL, DHCR24, NT5C3A, FANCD2, PTPN20, LAPTM4B, CIITA, ARHGEF18, COX6A2, MCRIP2, IL36RN, CACNA2D3, MBD3L2, OR13C2, MPRIP, GRK2, LTB, CASP14, SLC50A1, TNFRSF13B, DOCK7, NCF1, RNF214, ADCY7, ITGA3, C1QB, RGMA, MS4A1, TSPAN9, CD19, MBNL3, PAK1, SPATA6, NPFFR1, ZNF831, ATF3, PPBP, LRP1, SORBS3, CANX, VPREB3, SYK, CARD11, RUNX1T1, SIPA1, SELE, CCL19, ADAM19, C2orf81, ATP2B4, CD14, MYBL2, RAC2, RPN1, BTN3A1, TAS1R3, MGP, KHDC3L, OR11H1, CCL2, GFM2, RALGPS2, NFATC3, ATP1B1, HSP90AB1, PF4, ZCCHC10, NNT, C10orf95, CMAS, ANXA2, HLA-DMA, POU2AF1, USP17L17, GPC1, UCP2, RADX, TGFBI, CD81, FXYD5, ESRP1, FERMT2, FLNA, ACTR3, ANKRD30BL, ST6GAL1, FGFR3, MYO1G, CEBPD, STK17A, BSG, BORCS8, NAMPT, OR8G1, CAPN15, GPRC5A, LBH, PLA2G2A, SUN2, ALG6, ZNF587, TUBB4B, PRKCB, CD52, IFI27, APOE, TULP3, UGT8, FOS, CCN1, CCT2, ANKRD13A, VASP, SEPTIN1, FCF1, IKBKE, H4C15, STX1B, GABARAPL1, S100A11, PPP1R2C, TBC1D22A, ANXA8, HBA1, FLOT2, GPR18, UPP1, ATM, HAS1, ICAM3, KIF2A, IFITM3, CTBP2, RUBCNL, ARL8A, ZNF578, H2AC21, ARHGDIB, CCDC88B, CD63, SPDYE16, GPCPD1, QSOX1, SAMD10, DUSP6, RNASET2, RDX, FAM20C, ARHGAP4, PRKCSH, TRAF3IP3, C1orf116, ASRGL1, ADIPOR2, CDH3, CD82, GYPB, PNOC, NECAB2, FCRL2, EVI2A, SGSM3, HMGB3, CD69, ARF3, AFDN, DLGAP4, OR4F17, APLP2, GALR3, DENND4B, LAMB2, DNAJA1, PPP1R14A, LAMC3, TMEM191B, CARD8, CCDC88C, BCAS4, OR2L5, GPRC5B, GPR4, FRG2C, EAF2, BLNK, CYB561A3, CORO1A, DENND2B, MYO5B, LRCH1, CREG1, ALDH2, RHOBTB2, C5orf58, GPAT2, CAPNS1, TCEAL4, H1-0, GATA4, FCMR, MPEG1, STAP1, SASH3, DCTN1, TSPAN18, TYROBP, ZNF519, CPVL, CTSL, KCTD11, ITM2B, OPTN, MAGED2, EPB41, DCAF4L2, RIMBP3B, GRK6, PGD, ANKRD44, CCL3, NRSN2, SIT1, COL18A1, PPP6R1, IL19, OR9G9, LGALS3BP, SLC35G1, RTP5, PGGHG, DAPP1, CRABP2, BANK1, PLPP5, LAPTM4A, STK17B, PTGR1, COL17A1, LDHB, ANKRA2, PRAC1, ETV5, RGL1, PXN, RASSF6, DERL3, INPP5D, IL27RA, DUSP23, DDR1, COTL1, CYTH1, MXRA7, NRROS, SCRIB, SERF2, HAGHL, RAET1L, OSBPL10, SHTN1, S100A10, ACE, CAVIN1, MKRN1, ALOX5AP, TRPV4, CLECL1, ARID3A, SMIM10, TXNDC5, UGT2A3, RNASE1, ALOX5, BAGE3, CAPN2, PDPN, SOD1, TCF7, H1-3, GAGE10, ZNF534, GSN, TESPA1, MDK, CDKN1A, GATM, SERPINA5, KMT2E, UCHL1, MYCN, HCLS1, SP140L, MCOLN2, RNASEH2B, C1QA, RIPOR2, RAC1, C16orf54, PLPP3, ZNF845, TYK2, CRIM1, PTPN18, TLE2, DHX33, HACD3, PLEKHF2, SOD2, MRGPRX1, HDAC1, PIK3AP1, NKX6-2, CD151, IL7R, DPYSL3, ZKSCAN8, PTMS, LIMD1, GUK1, SLC25A19, GZMM, TP53BP1, TASOR2, CELF2, RAPGEF2, SPIB, TUBA1C, GRAPL, SREBF1, ORM2, ADAM9, TUBA4A, CBFA2T3, TIMP2, ITGA4, KIR3DL1, EFEMP1, PLEKHO1, NANOGP8, KIAA1210, PAG1, RARA, IFI6, JUN, GGTLC1, SOX9, MDM4, ALDH3A2, PLBD2, CLIP3, MAN2A1, CYBA, MARCHF5, USP17L3, TRIM22, PRMT8, CTSV, SHISAL2A, BEX1, SIGLEC14, C3, DCK, TEPSIN, EPHB4, FBLN2, WDFY4, AKAP12, CST3, RNF145, CSDC2, TMEM243, POU2F2, CCL21, NDUFB9, KCNN4, GOLGA8F, CTSH, SPRY4, TBC1D9, RASA4, FGL2, BLK, MYL11, OR2T35, IL1R1, ATF5, TSPAN6, CASP8, NUCB1, SOX4, RSRP1, CHMP7, IFITM1, UBXN11, CLEC17A, GSTA1, CD180, CFHR5, PTPRR, FLI1, MAP4K1, STMN1, FOXD4L1, KLHL14, CXCL14, DAPK1, DSP, DKK3, QRSL1, PPP1R2, GOLGA8A, TXNIP, SULT1E1, OR7E24, RSF1, HSP90AA1, PIK3CG, SYVN1, DOCK8, TAGLN, CLDN11, EIF4A1, SAMHD1, AQP3, RENBP, JAK3, WNT6, B3GNT7, RBPMS, POM121C, BMP1, ATP1A1, HNRNPCL4, FDPS, CALR, CYSRT1, OR7C1, VASH2, SNX29, IRF3, PDIA3, DYNLL1, MGAT5, DTD2, BCL2, LYL1, TMEM253, TTC9, TMEM213, SPDYE5, CTC1, PHAX, HOXB2, TCEAL9, PHKG1, ELOVL5, SERTAD2, ITPKB, GGA2, PHLDA3, SMARCA1, STRAP, ITSN2, SCIMP, RHOBTB3, TAGAP, INAVA, KRTAP5-1, YWHAE, CD44, LPXN, FNBP1L, XRCC2, HSH2D, ETS1, BAGE5, TCEAL5, LMNA, STAB1, KLF4, POLR2J3, HVCN1, ICAM5, ANXA5, IKZF1, PCNX4, DPYSL2, CTNNAL1, ACCSL, RHOB, ADGRE5, ETNK2, GSTP1, RELL1, TLR10, CXCL9, JAM3, RABEP2, CD79A, KRTAP9-1, PEX16, CLU, FBLN5, C8orf74, SMIM14, GAGE1, SLC35A2, FSTL1, NCKAP1, SIPA1L3, CTNNA1, GOLGA8S, LIMD2, ABHD17A, P2RY8, TGFBR3L, KDM5D, TSPY1, WAS, CD24, LCK, NLRP1, RAB7A, CNST, LAT, FAM90A1, CREBL2, PRNP, STX7, NRBP1, MAN1C1, DAG1, SCO2, ARHGAP45, LRRC37A2, FNDC5, DBNL, CD83, CD9, PARVG, DENND11, THAP12, CD72, ZYX, TP53TG3B, ATP2A3, TAF13, HLA-DOB, CD53, OR4C46, FBXO21, TNS1, PAX5, ANXA1, RASAL3, SYNGR2, MADD, DEFB108B, DGKA, P2RX5, SEC61G, PSG1, SH2D3C, BGN, FBLN1, FAM131C, ARHGEF1, ARHGAP25, SPTAN1, SP140, ID1, C1QC, LY6E, PLCG2, OFD1, SIGLEC6, AEBP1, CTSB, BIN2, HLA-F, KLF2, UBALD1, GAPT, POU5F1, NAPSA, PTK2B, IKZF3, PDE4D, MMP2, PTPRC, DENND1B, CYFIP2, SEM1, OBSL1, IRF8, SPATA21, IRAG2, CCR6, SERPINF1, GPR171, CRYAB, NIBAN3, RBM3, SLC35G4, NACAD, DPEP1, UGT2B4, SPATA31A6, CSRP1, EPB41L2, CHKB, ST3GAL4, TRABD, MIF, BCAM, MMP9, FAM177B, LENG8, ADAM28, ARID5A, FCRL1, ISG15, CNN2, ZBTB10, AKNA, LYN, FOSL2, NRXN2, SMDT1, HOXB3, CGNL1, CYCS, PLD4, ITGAL, MRGPRG, MAP4K2, RAB6B, MAGED1, ZNF705A, A2M, SOCS1, CD40, TINF2, CD37, SLA, COX6C, FGD2, MKNK2, CALM2, KIAA1958, BTLA, STAT6, CPNE5, GABRA3, ACADSB, LTBP4, TSPAN13, PLG, DST, EVI2B, PTK6, NOP2, ZNF816, GNS, PSD4, APP, PCSK6, KLHL6, C1QBP, CACNA1H, FOXP1, FXYD6, MEF2C, UPK3BL1, PRDX1, FKBP4, CEP57, HES7, RBP1, NKX2-4, MUS81, KCNJ13, MYL9, MTMR11, MRGPRE, TRIM64B, CGB2, MUC3A, TPD52, DENND2D, PTPN7, ZNF28, TNFRSF13C, KRTAP12-3, H3C13, COL4A1, SYNPO, KANK2, RGS13, PYHIN1, LGALS1, TBC1D10C, SAP25, FCER2, ELOA2, SPARC, BCAP29, TMC8, H1-1, STRN4, NHLRC1, LSR, NINJ1, POLR1A, TGFB2, PSTPIP1, LAPTM5, GDF1, SDC2, AIM2, PLOD1, MYH11, CALU, NDUFB6, LGALS3, PRR20A, COL4A2, SYPL1, GPSM3, PDYN, PHC1, GPR174, WNT8A, PSG7, TNNI2, CYP11A1, SERPINA3, ZNF729, PRRG2, GJC2, ATP5ME, NECTIN2, ARHGAP30, PRAMEF6, CCDC184, REL, CDH2, TNKS2, FCRL3, CDC42EP4, EIF3C, EMC10, NCR3, PPFIBP1, TXN, CASP1, DDB1, CCDC107, PIM1, SAT1, KIF26A, TSC22D3, TPI1, SLC9A9, LY86, CHPF, L1TD1, KRT6A, BTG1, MBD2, WIPF1, S100A6, POLD4, DHFR, DEFB119, ERICH6B, RPL7L1, DENND1C, CDK2AP1, LCE1D, HMGA2, SMOC2, C1orf162, PHLDB1, OR5V1, C4orf46, GPR132, PRPF40B, INSL3, CPE, LAMC1, CSH2, VAT1, ALDH1A1, CYB5R3, NDUFAB1, SPTBN1, APBA3, C1R, SLC36A1, H3C15, BCL11A, GAS6, NAGPA, COMMD5, MUL1, RHOC, RIMKLB, ACTN1, NR4A1, KIF21B, E2F5, PRUNE2, NGLY1, TNFAIP8, PDHB, CILP, C1QTNF9B, LMO1, MICAL2, FLNB, ZNF66, PTN, CXXC5, PDLIM3, MMP15, CR2, EVX1, FOXD4L5, KLRC2, CFI, OR2V2, CD22, EGR1, MARCKSL1, CSK, NTRK3, SYTL1, MT2A, LTF, VAV1, ATXN7, BRPF3, RASGRP3, CD79B, PPIAL4F, RHOH, APOC1, NFATC1, ABCB10, PTPN6, C15orf62, TUSC3, HDGFL3, CCT7, FATE1, CDC14B, LCP1, LBHD1, LAT2, TMED10, ANXA3, SP100, CXCR5, FGD4, TMEM132A, RASGRP2, IGFBP4, OR5H15, KIAA0040, PLSCR1, MUC17, PTGIS, OR14C36, UNC5A, CLIP1, H3C10, DDX24, USP18, SH3KBP1, KRTAP4-7, DUS2, CALD1, DHRS3, ZNF776, TRIM49B, B4GALT5, NCSTN, GLB1L, CTSA, CCR7, ZNF579, FCGR3A, GOLGA8J, GOLGA6L6, KRTAP10-3, ARL11, CCT6A, DBN1, PLBD1, PTGFRN, LYRM2, GMFG, MCTP2, TEAD4, MS4A4A, RPL21, CXCR4, MOB3A, H2BC18, HDAC9, P4HTM, PLA2G2D, TJP1, ARHGAP15, UVRAG, ACTA2, CXCL13, SCARB2, FERMT3, CMTM7, BMERB1, LGMN, SCP2, SPDYE3, PIK3C2B, CD47, ARHGEF17, PIK3CD, COBLL1, PRAG1, CDKN2D, NCOA3, SPDYE11, PRR13, RAPSN, AHDC1, PLA2G4F, NUTM2G, NFATC2, PRKX, YBX3, ANKRD18A, GRAP, LAMP2, ADGRG1, H3C4, TRAF1, PRSS23, KRTAP9-2, TNFRSF10A, SESN3, TRIM49D2, SPRED1, NBPF11, SERPINH1, SWAP70, PRDX4, PCSK1N, LPAR5, PRODH, ULBP1, WFS1, ARHGAP27, DEF6, SP110, TMEM106A, FAM162B, MT1X, ZDHHC12, GIP, RAB6A, PLGLB1, SDHD, ZNF726, CYBC1, TMEM131L, FAM107B, RHOF, PPP4R2, CNPY3, ZBTB32, PLAC8, SULT1A4, TIMP1, KIF5C, BIRC3, PEG3, SEL1L3, SUPT7L, HLA-DMB, CNN3, KCNK4, TMEM161B, SHE, PRMT1, EED, WNK2

Column: ANDR-14-210-s005.xlsx-Sheet1-IPA_Upstream_regulators_NonSem2_tumour_near_GCNIS_vs_GCNIS_ROIs
Genes (1290): HBEGF, TMEM147, PTPN3, HOXA7, MAP3K12, INHA, NR1H3, PIK3R1, ASPN, EIF2AK2, CXCL5, EIF2B5, FGFR3, C9, EIF3M, DGCR8, SGMS1, AGK, GNAQ, FKBP4, DSG3, CTBP1, FOXO4, MET, KDM4C, AGTR2, CD46, FLCN, DYSF, KIF22, INHBA, ANKH, IREB2, NOS1, HDAC4, PDZK1, CARD10, TFE3, STAT1, CTF1, WNT5B, DUSP4, SF3B1, NCOR1, CMTM3, IGF2, EIF2AK4, CCL5, GMNN, ADA, SOX3, OTUB1, CNOT7, IGFBP2, HSPB8, EIF6, PIAS1, FBXL6, TJP2, IRF5, RNF31, WWTR1, CSF2, ATG7, GH2, GNA11, FA2H, CHADL, TCF12, THRB, MSTN, WWP2, TENM1, UCP2, MLXIPL, USP1, PLCG2, ZC3H11A, METTL5, BANF1, CCKAR, NFIC, BCL6, KIF3A, EFNA5, FHL1, LARP1, SERPINA3, PCSK9, PLA2G5, SLC40A1, ADTRP, IFNAR1, GPR35, TMEM97, SSRP1, SFPQ, OTC, F3, PAX3, ARID5B, JUND, STING1, HNRNPA2B1, TWF1, PDGFC, MAPK8, FGF9, ASNS, AFM, TNFAIP3, CREBBP, ESRRA, MECP2, CCR2, MBD3, SPTBN1, FOSL1, CTSG, IFNL4, CDK19, MAML1, EGR1, HOXC8, PUM1, PHF6, VTN, FHL2, BFAR, FEZF1, F2, GAPDH, CFB, ARNT2, MDK, SOX7, GFRA2, PRKCD, RGMA, AKT1, HFE, FOS, MEF2D, TRAF3IP2, EZH2, CAND1, NTRK1, PTCH1, NCOA1, LRRFIP2, HOXA11, PRDM16, CHI3L1, MBD2, SPOP, UBE2O, TIA1, CALR, RAB7A, COL11A1, RASSF1, RC3H1, CAT, MECOM, STAT2, ADRB1, GLB1, NPC1, SIX5, TBX3, ADAMTS16, GAST, PSMD7, TXLNG, CDC20, ADAM17, NR1H2, GLS, FOSB, FDFT1, FGF1, FOXF1, DENND1A, FCGR2B, CREM, CHD1L, SRC, FKBP10, TRIB1, CLIC4, ADIPOR1, CIP2A, RFXANK, CD180, ALDOB, PCOLCE2, ATF1, CDKN3, PNN, INSIG2, GSK3B, GAMT, NKX3-1, DUSP9, PKD1, SOX9, RAB2A, RNF43, CIDEC, CD36, HMG20A, ACACA, IGF1, KITLG, LHCGR, CSF3, SMAD1, BMX, FECH, NELFA, TFAP2C, PC, EBF1, PRR13, CA9, SHBG, SYVN1, COXFA4, PLP1, DMRT1, E2F3, SMARCB1, TRIM24, CTHRC1, PPARG, ABLIM1, SMAD3, EFEMP1, NRG4, SMARCA4, CPT1B, TBXT, PKM, FAM3C, SYNJ1, SHMT2, TNFRSF13C, GNA15, LRP1, HSF1, MRPL35, NQO1, BMP10, IL6, SOX2, HOXD3, GCKR, DDX25, USF2, ALDH1A2, GSTO1, PKNOX2, CFTR, NR1H4, PIK3C3, TRIM31, CYP1A1, TRAM2, AKAP11, ALCAM, NPPB, MRTFA, OXT, VHL, XRCC6, OVOL2, CREBZF, MED1, HMGN1, ATAD3A, KDM5B, EGF, WNT1, AMFR, SPP1, DAB2IP, CCN2, RORC, ADRA1D, ITGA2, GDF9, WT1, NOS2, NCOA6, FOXD2, CHRM3, PDX1, BBC3, DPP4, THBS2, FSHR, TGFB1, PLA2G2A, F10, PI16, ABCA1, CD40, HOXB8, TMEM259, SMARCA2, WNT4, IBSP, IKBKB, PTGER2, KAT2B, TCF3, LMNA, RPLP2, C1QA, GYS2, ADORA2A, INS, CMA1, ACVRL1, RGS2, SIX2, CCM2, IL6ST, BMP4, MPZ, EXO1, GSR, LPL, ZNF224, S100A4, PRKN, MLKL, UCN, HOXA5, PHACTR1, CYGB, IL10, CNTF, CHD7, KIFC3, FBXW7, CYB5R4, HUWE1, MMP8, VEGFA, RELA, MAP3K1, RPS5, BMPR1A, BACE1, PLA2G3, RBM39, PIK3CA, CD40LG, SPARC, MYL9, RNF5, GPER1, EGFR, MYD88, MSI2, AREG, DMD, RAF1, BRD4, ADRA1A, CH25H, ATM, PIAS3, MIEF2, EPRS1, AMH, GDF2, TERT, LIPE, IAPP, IFNGR1, PLAA, LHX2, PRKCA, PAK1, SIN3A, DMPK, PABPC1, EAF2, GHRL, FUS, CASR, MAGI1, NFKBIA, GLI1, USP35, PTPN11, NREP, NDRG3, LMNB1, HSD17B4, FABP1, HNRNPU, ULK3, TIAM1, TGFBR2, NSG1, HAND2, NTRK2, IDH2, TAF4, HSD17B13, LRPAP1, SFTPA1, GAS6, KCNE3, IFNG, SAMHD1, MFN1, C1QBP, MAP2K1, AK4, ONECUT1, NR1I3, RARA, PEX5L, IDH1, E2F1, GLIS1, FZD8, PTGS2, SP7, TP53BP2, PPARGC1B, TXNRD1, FADS2, PPIA, PRKAR2B, TGFB2, MED16, ID1, NEUROG1, NRG1, IL5, TEAD4, EPAS1, CHUK, PDE8A, DTX1, CARM1, FSTL1, CD28, ITGB6, SCN1B, TARDBP, FDXR, PDCD1, PTEN, SPRY2, BCOR, LGALS3, SPRYD7, PPDPF, IKBKG, GATA6, RPS11, CD209, AHR, SPSB3, CX3CL1, HEXIM1, NFIX, PAK2, HCAR1, NR4A1, SREBF1, SUCO, NGEF, PTCRA, SREBF2, RPTOR, PRKAA2, PTH, TM7SF2, AMOTL1, ARG1, CCNC, RARB, IFIH1, PTN, MAF, IL17A, PRKCB, P2RY12, NR1D1, CSNK1G1, BAG3, SPNS2, AGXT, IL33, FOXA1, KNG1, DKK1, NR3C2, NFAT5, ELOVL3, IL20, ABCC2, LMO2, APPL1, SIRT6, CEBPD, RPS6, SNAI2, SNAI1, TRIM37, PEMT, KAT2A, POLDIP3, MYO1B, ARID1A, OLFM2, SLC17A7, CCND1, ZFP57, APOE, SH3TC2, RAC2, SH3GL1, SRSF1, WNT3A, TRPV4, AGT, HTT, DNAAF6, ACLY, AMBRA1, FOXC1, VANGL1, ACTB, NFKB1, MAFA, SMARCAL1, ADAM12, STAT5B, ELOVL2, TNFSF11, HDAC5, COL6A2, SIAH1, NCOA3, MAPK7, IL21R, PTK2, METTL14, TOP2B, DNMT1, FICD, ERBB2, FGF4, IGHMBP2, COPS5, ZEB1, AMELX, CRH, EN1, SMAD7, TWIST2, MYO6, SFRP1, BRAF, EDNRA, RPS6KA2, ATP2A2, SORL1, CYP51A1, VGLL3, ENTPD5, YTHDF1, APOA1, ACSS2, KLF2, ATIC, ACSL3, LIN28B, ADAMTSL2, ADAMTS12, JAK2, NAP1L1, CXCL8, CCN4, EGLN3, TFAP2A, RPS12, PTH1R, SOD1, TWIST1, PLG, NRAS, SCAP, MDC1, SPRING1, ESR1, SERPINA6, HOXA4, ZNRF3, CLEC11A, TAFAZZIN, MAPK1, FGF7, NDP, SIX1, SAV1, NHERF2, TMPRSS2, RNASEL, USP14, AGTRAP, MSH2, ADORA2B, ACACB, HRH3, RFX1, COMMD1, DBN1, FLI1, MAP3K14, STAT6, LDLR, TAF4B, NBN, RBM14, CNOT6L, PAX5, SELENOP, PPARD, PCYT2, ARF6, NLRX1, NOX4, IRF2BP2, MFSD2A, GUCY1B1, TGFBR1, NCAM1, GNPTAB, TEAD3, EDN3, FASN, KDM1A, RPS18, HES1, LEP, SOX4, RCOR1, CXCL12, CCDC3, NUP205, FAT1, EDN1, GALNT2, BATF2, THRA, ZC3H12A, LRP8, PPARGC1A, BDNF, TRPM3, GCK, SMO, MAP2K3, SIAH2, IL6R, NFYB, CDKN2A, NR5A1, ANGPT2, SIN3B, GNA12, LAMA4, IFNA2, ARNT, CDK1, ZFPM2, ABLIM3, KLF6, COLQ, AMOT, MMP2, TAF7, BAZ1A, ALYREF, USP38, APEX1, DSP, NCOA4, DDB1, TCF21, ASB9, LILRB2, MOAP1, SDC3, MBTPS1, LRRC4, LCAT, CLDN7, RHOA, G6PD, ADAMTS7, STEAP3, IL15, ITGAM, ALKBH5, TNFSF10, SLC39A13, RPS19, VDR, METTL3, CETP, DAXX, MYC, MTDH, KIDINS220, HOXA9, PRPF19, TFEB, CDX2, RGCC, MLST8, ARID4A, TP73, MAOA, RIGI, RNF139, PAX7, PARP1, BRCA1, JUNB, YBX1, MAPT, GLUL, SPI1, ASAH1, SUZ12, LCN2, MYOCD, RARG, ASCL2, CDKN1A, TNFSF12, AGPAT2, OGA, MIF, HRAS, SPDEF, FOXC2, F2R, NIBAN2, CASP1, ALB, CRTC1, POR, ERBB4, SIRT2, FGF21, PNO1, IGSF11, TIAL1, CYP7A1, TLL1, NR0B1, UBE2I, TMT1A, IGF1R, IFT88, FSCN1, PALMD, OSMR, RAB37, GSN, PDLIM2, CXCR3, HOXA10, FEV, SNCA, CD44, NR1I2, IL10RA, APLN, SEMA7A, SCP2, RRP1B, TAF1, BLK, CD38, MKNK2, NOTCH3, RPL12, CORO1C, PAIP1, PPARA, DSG2, CR1L, UBE2K, NOTCH1, NRXN1, SGMS2, KDM4A, PKIA, ERG, DDR1, ISCU, SMYD2, RBPJ, ZNF282, IGFBP5, C3AR1, SELENOI, HSD17B3, FGF2, FDX2, IRS2, CDH11, PGR, TNFSF13, SPRY1, USP6, NOTCH2, GNRH1, PIN1, TSG101, CEBPA, SULT1E1, RAB11A, LDB1, SLC2A3, RBMX, NFE2L2, IFITM3, GNAS, ATF4, RALGAPA1, MITF, MAPK14, COL6A1, TFRC, SLC9A9, RPL35A, ABCB4, APOA2, PTX3, AGMAT, SIM1, GRP, NGFR, KRT5, BIRC5, P4HA2, BARX2, PRKAG3, UCN2, MAT1A, KDM4B, NCOR2, TCF7L2, BCAP31, NRIP1, HSPG2, PLCG1, RET, TAF12, FAS, FLT1, ZC3H13, LAS1L, FOXO1, GPR151, AIF1, STK40, COL7A1, FAM120A, USF1, HMOX1, PIM1, HMOX2, CENPN, SLC6A4, PML, SALL4, BHLHE40, NT5E, MYF6, POSTN, JUN, ITGB3, ENPP7, NR5A2, NANOG, BACH1, ROR1, PRKG1, SUCNR1, CHLSN, RORA, CYP46A1, COL5A1, PPP3CA, RETREG3, FERMT2, PTCHD4, MDM2, TGFB3, TRIM28, TEAD1, STMN1, CPT1C, BMP6, BNC2, NPM1, SCX, LPCAT3, THEM6, SLC39A8, L2HGDH, RXRA, SCARB1, ACSL4, QKI, RBM5, SMARCD3, NFATC4, PRDM1, NSUN6, PSMB11, INHBB, LIPC, AR, NR0B2, HGF, PRMT1, ACO1, NFIL3, LIPA, ADCYAP1, STK11, STX18, HNF4A, GNA13, ULK4, RETNLB, ALDH2, IL27, KLF15, LY86, GH1, TMEM106C, SBDS, NUPR1, PRMT6, LOXL1, JAG1, TSC2, YAP1, PSAT1, PDGFB, PSEN1, BMP1, TJP1, NFYC, LPIN1, EFNA4, TRERF1, CISD2, MAP2K5, NME1, FAM3B, LLGL2, GALNT12, ABRA, USP36, EHF, STAT3, MUC1, FN1, NFYA, RUNX1, SETD2, IL1B, GRIN1, VPS26B, CTNNB1, APOC1, IP6K1, IPMK, TP53, PTGS1, SIRT5, CLOCK, INSR, PRKDC, PELP1, DUSP10, LILRB3, SRY, HMGA1, SCD, PLPP3, ELK3, OSM, CLEC4G, HDAC3, SRRT, CLDN6, DICER1, MAPK3, IKZF3, IL17RA, DSTYK, PEAR1, EP300, SSTR2, BMP2, SAMD8, FOXO3, SRF, GUSB, APP, CHRM1, NFKB2, CDH1, PADI2, MKX, KLF11, CCN1, PTPRD, CFH, MLX, ILF3, VCAN, IRS1, HDAC2, EFNA1, TRAPPC1, GLI3, ATN1, LEPR, RICTOR, MAPK9, FBXO25, PRL, PPIF, SPTLC2, TEAD2, LIN28A, EFNA3, ATP7B, YY1, RACK1, RGS7, ELK1, THBS1, AP2A1, PTP4A3, AMOTL2, HSPA5, CST5, CEBPB, EGR2, KLB, KRAS, NELFE, NR3C1, MCOLN1, IL11, SEC63, CYP19A1, GRIN2A, DHCR24, MKNK1, CREB1, KDM8, NEU3, SRD5A1, BLM, LPXN, ITGB1, PITX2, CTNNBIP1, PDK4, RHO, IL2, FTO, ABI1, ABLIM2, GLIS2, KLF5, MINDY1, MRTFB, JAG2, ELAVL1, TXNDC5, BMP7, PRKCE, RBP7, KDM3B, CYB561A3, FMO3, ADIPOQ, RNF6, EFNA2, DUSP1, SOX1, SLC39A14, FBXO45, SP1, LAMTOR1, H2AX, CHRM2, SPRY4, RUNX2, COL6A3, SLC22A5, HAVCR1, APOM, ELOVL5, CREB3L1, COLGALT1, APC, SP3, ITGA11, DDIT4, SMAD4, HDAC1, MAFB, ATXN3, RIPK3, GKN1, IGF2BP1, KLF9, CD82, COL2A1, TMPO, PAPPA, FOXA2, HIF1AN, PPP1R3A, MARCHF6, ELOC, TNF, FBLN2, HIF1A, GPR55, ZBTB7B, MEF2C, GDNF, AK1, IKZF1, CDC42, TFAP2D, IFNB1, CSTB, FTMT, IMMT, SESN2, NONO, IL1RN, RELB, MRGPRX1, SP110, OBP2B, SPHK1, NELFCD, USP29, PRMT5, HSD17B1, GATA4, TSPO, ESR2, FOXL2, HSD11B1, BMAL1, PSME3, FDX1, WBP2, ITGAV, LGALS1, ROCK1, LYL1, AEBP1, PRKAA1, TDG, IL3, PTBP1, PRNP, CTSB, ZMPSTE24, FMR1, GPD1L, CSF1, UPP1, SPRR3, EIF3A, FAM117B, PLN, ELOA, ZNF513, CYP4V2, RARRES2, IL13, CPXM1, LIF, HYAL1, RETN, ARHGDIG, NSD1, EGR4, SMAD2, GRK3, FAR1, IL4, LAMP1, INSIG1, GREB1, FABP3, SAR1B, SKIC2, FBN1, WASF1, NCOA2, C5AR1, STK26, KLF4, RIPK2, TXNIP, ISG15, RNF181, ARHGAP5, IL21, YTHDF2, ISLR, RNF185, CASP7, IRF4, HNF1B, C1QL4, FGFR1, XRCC5, SURF4, TLR4, APOB, DIO3, PTGES, ADRA1B, TBX5, NUBP1, PTP4A1, MTOR, XBP1, PDK1, FGF19, CYP27A1, TP63, AP2B1, PROM1, IL1A, RNGTT, PTPRM, RFX5, FSHB, MAVS, NOSTRIN, DCN, ARRB1, MYCN, MBNL3, ATXN7, ERBB3, FGF10, HOXD10, UBA1, CHRM4, P2RX4, ITGA5, COP1, IFNL1, MBOAT7, COL4A3, MTM1, HNRNPK

Column: ANDR-14-210-s005.xlsx-Sheet2-SMARCAL1
Genes (24): LMNB1, TARDBP, SPRING1, CSF1, MYC, CCR2, TEAD4, MAGI1, RPTOR, STAT1, TGFBR2, TEAD3, SREBF1, SREBF2, HMGA1, PTEN, MAP2K5, NR5A1, INSR, SCAP, CLIC4, THEM6, TEAD2, MRTFB
